Source: Rummagene, which extracts columns of genes from supplementary tables. Genes are given as human symbols even where the study used another organism, and not in the table's order.

Genes (13): AK6, ALDH1A1, CARD16, DEFA1, DEFA3, DEFA5, DPPA3, DPRX, FAM170A, HSFY1, IER3, PRL, THAP12
Column: NIHMS1756260-supplement-2.xlsx-Significant_gene_expansion-Unnamed_2
Caption: 0.01 copy number increases in 12 beaver genes (Figure S2; see Method details and **Data S2**)

Genes (5): CENPT, CYP19A1, FITM1, HPGD, PLA2G4C
Column: NIHMS1756260-supplement-2.xlsx-Beaver_only_expansion-Unnamed_2
Caption: 0.01 copy number increases in 12 beaver genes (Figure S2; see Method details and **Data S2**)

Paper: PMC8656434
